Paper: PMC10888727
Gene lists read by software from the paper's tables and supplementary files (Rummagene). Names were converted to human gene symbols, whatever the organism studied; row order is not kept.

Column: media-2.xlsx-Table12-Unnamed_2
Genes (26): B3GAT1, CCR7, CD14, CD19, CD27, CD274, CD28, CD33, CD38, CD4, CD69, CD74, CD86, CEACAM8, CTLA4, ENTPD1, FAS, FUT4, HAVCR2, ICOS, IL3RA, IL7R, KLRB1, NCAM1, PTPRC, TIGIT
